Paper: PMC7102838
Gene lists read by software from the paper's tables and supplementary files (Rummagene). Names were converted to human gene symbols, whatever the organism studied; row order is not kept.

Column: mmc1.xlsx-SI_Table_1-Unnamed_25
Caption: were significantly up-regulated and 307 proteins were markedly down-regulated during PEDV strain CH/YNKM-8/2013 infection (**SI Table 1**)  Supplementary Table S1Information for significantly differentially expressed proteins identified in Vero cells infected with PEDV strains CH/YNKM-8/2013 and AH-M, respectively
Genes (814): BUD31 SHMT1 INF2 NGRN MACF1 ELMOD2 MTMR6 NFKB2 THOC2 PELP1 ARHGAP18 BOD1L1 RIDA POLR2I URGCP PCCB CSTB RRS1 STRIP1 SUPT6H NIBAN1 MCM5 SLC3A2 ALDH1B1 PRPF8 RNF214 UBR4 GOLM1 G3BP1 UTRN KATNAL1 GFAP POLR1G SART3 TTC9C TIPRL ATXN2 PNPT1 AP1G1 IARS2 RPP21 ALDOA THOC3 SERPINE1 TMEM14C H6PD MYH14 VTI1B PIK3CD ATP5F1C CRYAB ARL6IP5 CAPNS1 RRAS POGLUT2 PABPC4 EIF3E RPL30 HLTF TIGAR DPYSL3 PCK2 DNM2 ATPAF1 HEXIM1 IFRD1 ARFIP1 H2AC21 MTR RAB3IP KRT9 UTP3 PRXL2A ATP6V1B2 MFAP1 AIFM1 H1-0 PSMC1 PITRM1 SLX9 APLP2 LAS1L SH3BP4 LAP3 CAD UFL1 TASOR TFG CNOT8 SEC63 PFKM DNAJC9 EMD TAPBP VGF PACS2 CHMP5 CASP8 MARF1 NAA10 TPRKB WBP11 H2BC9 ITGB4 CLUH P4HA1 BANF1 AACS FECH CUL7 MAP1LC3C TIMM44 OTUB2 PTRH2 RNF123 MTCL2 ASNS RPF2 CBX4 ISY1 WASHC4 RPL11 SPTAN1 NCAPG BTF3 YWHAH DOCK10 SNX8 NDUFS3 ASPH PALM NOLC1 DDX54 MT-CO2 PPP4R3A CXorf38 MTERF3 NOP53 TFRC RPS20 UAP1 ADPRH GTF2B KRT18 PSMD7 HNRNPA0 TMEM230 ALDH1A1 ATG5 NSUN5 TMEM115 TUBA1B ACAT1 TOMM20 SRSF10 AP3B2 SUPT5H RPN1 TMEM94 CRIP2 DDX28 EIF3C HMGA1 PHGDH TIMM9 SUPT16H CNIH3 HSD17B4 YBX3 RPL19 VPS4B ZNF593 CMSS1 MRPS11 LRBA NDUFV2 AKAP12 SNRPF MRPS34 OXCT1 COX5A ACAA1 PMPCB PIGO COX4I1 RIPK1 NSF CDC23 MRPS9 SF3B5 SUPV3L1 GPD1L PARP2 RPN2 ADAM10 PTBP3 ITGA3 EIF3B PSMG1 TLK1 DPYD RGS10 PSMB10 RPL6 PHB2 DYNC2I1 WASHC5 DNAJC3 SOD1 VPS52 SCO1 NUP35 FKBP2 SLC25A1 PLD3 HSDL2 FAM3C SOAT1 SLC7A1 PDIA5 USP15 NDUFA10 ABTB2 CTBP1 PDLIM4 PSAP SLC25A24 MAP4 CPNE1 LRRC8E RAB9A EEF1G ACADS STAT1 IPO8 EPHA2 FARSB VIM DARS2 PIK3CB ARPC3 EIF6 GPNMB HNRNPH2 NDUFS1 RPL24 ADGRG6 ALDH6A1 MVP TTF2 LSM7 IFIT3 ACADM RANGAP1 AK2 ITPR1 ABTB3 VARS2 IDI1 GUSB PSAT1 RMDN3 LDLR RCC1 SUN2 THOC1 ERAP1 DNM1L MED11 ARHGEF1 COTL1 PPA2 RTL1 RAB5C G6PD LLGL1 RPL35A OGFR EHHADH SDHB KIF13B NDUFV3 CCDC6 NOC2L COLGALT1 RPS21 NUP160 COL6A1 HYI HSF1 ZYX SNRPE PLXNA1 PRRC2A CDC5L NISCH REL PUF60 UNC93B1 SERPINH1 RILPL1 SUCLG2 ACACA RETREG1 PTCD1 USP9X DOP1B GSDMD ABCB8 DHX38 TPST2 RBM14 TOR1AIP2 CARS2 ASPSCR1 PHIP UBXN4 APOE GATD1 RPL27A GPT2 IMPA1 HSPA9 MYO1F SQSTM1 HP1BP3 TOMM22 YWHAE PFN2 MTHFD1 MYOF RFNG TAGLN KRT2 TSFM PARS2 RHOT2 RETREG2 GCLM ZC3H18 H2AC20 NSMCE4A RNF40 MCM6 CTNNA1 AKR1B10 OSBPL9 BUD23 FIBP NUAK2 TFIP11 RRM2 ISOC1 XRN2 HADH MTA3 FHIP1B MCM7 INPP5F SOD2 ACSL4 ALKBH4 CCNA2 PPP6R3 GLS LAMA4 MYADM TXNDC9 COX6B1 TPD52 KLC1 CTSL NDRG1 ABCB1 GTF2H2 MED23 RAVER1 COX6A1 ATP2B1 DECR1 MRPS23 MTHFD1L ZNF706 FKBP7 BST1 AARS2 PPWD1 CDC42BPB NASP RBM23 TPM1 TXN DHCR7 DYNC2H1 PCNT ANKRD49 POMGNT1 RANBP3 ARHGAP24 ABCC9 ATP2A2 G3BP2 DNAAF5 UBE2H NOTCH2 PQBP1 RPL15 EPG5 PEA15 ANKH VDAC1 MRPS25 CUL3 IQGAP1 CDC73 PAWR TUFT1 KRT8 NUP133 CUL1 GET4 LGALS3 SCAF4 PPIF C11orf58 COQ6 NUDT3 ARMC1 RPL3 METAP2 MYO9A PTMA PFDN2 COPG1 ANXA5 CNN3 PRKCSH CHD2 CWC22 HNRNPA2B1 RYBP FBXL18 PSMB4 KANK2 ARHGDIA PARP14 HDDC2 KRT1 POFUT1 KRT5 UGGT1 HSPH1 DFFA VPS35 CCT7 KLC2 ATM ATL3 PDXK CHMP2A GFM1 DCLK1 ACAT2 CAMK2G GJC1 DOCK7 SLC4A3 GART ROCK2 MRPS18A UQCRFS1 PBLD TMX4 IRAK1 BTAF1 B3GALT6 SSBP1 CRABP2 ACSL1 RPSA UQCRC1 LONP1 DCTD RPUSD4 HSD17B10 GUK1 ITGAV RNPEP MEMO1 SPR TCP11L1 RBM17 PHYHIPL UTP4 ZNG1B ERI1 PRR14 LSS HKDC1 ANXA7 LAMTOR1 LTA4H UQCRC2 CSTF3 NSDHL GOLGA3 PKM DPP9 TSR1 YTHDF1 DPP3 EIF2B5 APRT TMEM33 ATR RPL8 BLMH EGLN1 ETFA TUBGCP6 ZFP36L2 RRP1B VPS51 UNC13B RABL6 AHCTF1 MLEC EIF1AX ACLY UBTF HADHA NCKAP1 EIF4E2 SEC61A1 YIPF6 CLPX CS PABPC1 RCHY1 LGMN SRP68 TNPO3 FTSJ1 TRAP1 USP24 IDH3A COQ9 HSD17B12 RPS7 VIRMA DMAC2 GSS ADRM1 TPM3 DCXR TSSC4 NFKB1 VPS25 SYNE1 NDUFS2 HEMK2 MGST1 PRMT5 KRT10 HDLBP MTHFD2 COXFA4 SLC4A7 RPE GTF2I NOP14 PUS1 EHBP1L1 ACSL3 AAR2 DIDO1 PPOX WBP2 UQCRB RAB5A ANXA1 PUM3 INTS1 H2BC11 MTCH1 SLC25A11 SLC4A2 MRPL43 ASCC2 THRAP3 ATOX1 FAF2 NPLOC4 HUWE1 MACROH2A2 EIF3L ADGRL2 NSA2 SPC24 RPL7L1 AP1G2 SCCPDH SERINC1 ZC3H7A HNRNPF SQOR HEYL DDX5 POLR2B RPS6 FSCN1 CXADR CELF1 TOR1A PSMG2 AFG3L2 CTDP1 INTS5 QDPR RPL27 PDAP1 CPSF1 STOML2 EPB41L1 ADH5 RFC4 ATP5F1B GRIA3 RBM25 CHST3 U2SURP GOT2 LRRC71 ATAD3B RING1 CYFIP2 PIGT SLC41A3 PPIC AMPD2 NMI DHDH HYOU1 IFI35 NGLY1 YIPF3 SEC24B LACTB SGTA TRIR PPP4R1 MRPL12 TECR DAP3 HSD17B11 NDUFA9 TRMT112 NSFL1C ACO2 ELP1 ILF2 DPP4 CKAP4 SLC44A2 ALDH18A1 APTX ABHD10 AIMP1 SMAD5 PEG10 ACOT9 ACO1 FDXR BAG6 FERMT2 BPHL NUDCD1 CPOX ITCH PRDX3 SEC23B MYH1 PPP1R2 DNAJA1 NCOA5 TST TP53BP2 CDKN1A RPS26 EHD1 COPS5 COQ8A TMTC3 SYNE2 AP2A2 COPG2 UBE2K DCD KYNU TTF1 TMEM43 PSME2 HEXA SRPRB CCT4 HK2 THBS1 CYFIP1 NOP16 MAPK1 PEX11B S100A9 NUDT4 SESN2 SLC2A3 UBE2E2 PRDX4 CKAP5 SRP72 DDX24 AIMP2 FGFR1OP2 SPHK1 LRWD1 PDCD5 PSMG4 SRCAP CYP3A5 SLC7A6 NPC2 OGDH GBE1 PDHA1 THADA MTMR14 TARS1 PNKP SRP54 EPB41L3 PTOV1 DDX10 KRT14 IVNS1ABP ARPC5L TCEAL4 HNRNPLL PARP1 SFXN2 YIPF4 PPP4R3B PA2G4 WDR7 CNOT1 ADK ABCC3 RBBP5 EMC2 KPNA2 GALNT9 CYBA WDR54 IGFBP3 IDH3B EZR NUP88 MOV10 DNAJC8 CDK11B BICC1 MCM2 NOC3L NUP210 CUTC TRIM28 PDHB TMEM131 PSMB7 FSTL1 MCMBP MYBBP1A FANCD2 WDR91 TMPO ANKLE2 TPI1 CENPM AHNAK EIF2S3 TCEA1 PSMD12 YBX1 PAFAH1B2 RSL1D1 PRKAR2A LRPPRC STAT3 NDUFA7 FDPS DDX23 C5orf15 CANX PDPR NUP58 PAPSS2 SCFD1 HIP1 HOOK3 VDAC2 TPBG RAB1B ARCN1 ESYT1 SCAMP3 PTDSS1
